Gene lists read by software from the paper's tables and supplementary files (Rummagene). Names were converted to human gene symbols, whatever the organism studied; row order is not kept.

Genes (5): BRCA1 MLH1 MSH6 PMS2 SMARCA4
Column: v1.xml-Table_2-High-Penetrance_Genes

Paper: PMC7409950
